Paper: PMC2949777
Source: Rummagene, which extracts columns of genes from supplementary tables. Genes are given as human symbols even where the study used another organism, and not in the table's order.

Column: 1755-8794-3-40-S4.DOC-0-Gene_symbol
Caption: on HSA21 (NCBI RefSeq 36.3), were detected in this microarray analysis. Furthermore, 52 (about 1**4**)  Additional file 4Table S2: Chromosome 21 genes differentially expressed in DS vs euploids  Click here for file
Genes (49): ABCG1 ADAMTS5 ADARB1 AGPAT3 ATP5PF BAGE BRWD1 CCT8 CSTB CXADR DONSON DOP1B ETS2 GABPA ICOSLG IFNAR1 IFNAR2 ITGB2 JAM2 KCNE1 LTN1 NRIP1 PCNT PDXK PIGP POFUT2 PRDM15 PRMT2 PSMG1 PTTG1IP RUNX1 S100B SAMSN1 SCAF4 SLC19A1 SLC5A3 SOD1 SON SUMO3 TIAM1 TRPM2 TTC3 U2AF1 UBASH3A UBE2G2 USP16 VPS26C WDR4 ZBTB21

Column: 1755-8794-3-40.nxml--Gene_symbol
Caption: Interestingly, angiogenesis inhibitors encoding genes - such as CXCL**1**  Differential expression of angiogenesis-related genes in DS vs C endothelial progenitorsCXCL10ISG20SAMHD1CASP8CXCL12CXCR4CXCR7EDN1EDNRBVEGFASTC1
Genes (11): ACKR3 CASP8 CXCL10 CXCL12 CXCR4 EDN1 EDNRB ISG20 SAMHD1 STC1 VEGFA
